Paper: PMC9745174 (part 3 of 4)
Source: Rummagene, which extracts columns of genes from supplementary tables. Genes are given as human symbols even where the study used another organism, and not in the table's order.

Column: Table_8.xlsx-GSE8157-adipokine-Unnamed_0
Caption: 0.005 and RAB7A (P = 0.001) were differently expressed in insulin signaling pathway ( **Supplemental Table 8**)  Click here for additional data file
Genes (757): ABCA1, ABCG1, ABO, ACACA, ACACB, ACAN, ACE, ACE2, ACKR4, ACP1, ACP5, ACSL1, ACVR1C, ACVRL1, ADAM17, ADIPOQ, ADIPOR1, ADIPOR2, ADM, ADM2, ADRB1, ADRB2, ADRB3, AFP, AGER, AGPAT2, AGRP, AGTR1, AHSG, AK1, AKT1, AKT2, ALB, ALDOA, AMD1, ANGPT1, ANGPTL2, ANGPTL4, ANGPTL6, ANKRD30A, ANPEP, ANXA2, ANXA6, AOC3, APLN, APLNR, APOA1, APOA5, APOB, APOC2, APOC3, APOE, APOM, APPL1, APPL2, AQP4, AQP9, AR, ARF6, ARG1, ARSA, ATF2, ATF3, ATM, ATP2A2, AVP, AVPR1B, AXL, AZGP1, BAG1, BAMBI, BCO2, BDNF, BIRC5, BLVRA, BLVRB, BMP2, BMP6, BMP7, BMPR2, BNIP3L, BRCA1, C1QTNF1, C1QTNF2, C1QTNF3, C1QTNF4, C1QTNF6, C3, C3AR1, C5AR2, CAB39, CAB39L, CACNB2, CALCRL, CALR, CAMKK2, CAMP, CAP1, CAPN10, CAT, CAV1, CCDC80, CCK, CCL11, CCL13, CCL18, CCL2, CCL25, CCL26, CCL4, CCL5, CCL7, CCL8, CCND1, CCR1, CCR2, CCR4, CCR5, CD14, CD163, CD274, CD36, CD40, CD40LG, CD44, CD59, CDAN1, CDH1, CDH13, CDH5, CDK5, CDKL5, CDKN2A, CDKN3, CEBPA, CETP, CFB, CFD, CFH, CHD1L, CHI3L1, CHI3L2, CHIA, CHID1, CHIT1, CILP, CISH, CKB, CLOCK, CLTA, CLU, CMA1, CMKLR1, CNOT6, CNOT6L, CNR1, CNR2, CNTN1, COL11A1, COL1A1, COL1A2, COL3A1, COL5A1, COL6A1, COL6A2, COL6A3, COMP, COPA, CP, CPT1A, CPT2, CREB1, CRH, CRISP3, CRP, CRTC2, CSF1, CSF3, CSNK2B, CST3, CTNNA2, CTNNB1, CTSL, CTSS, CX3CL1, CXCL1, CXCL10, CXCL11, CXCL14, CXCL16, CXCL5, CXCL8, CXCR1, CXCR5, CXCR6, CYP11B2, CYP19A1, DCN, DCTN2, DGAT1, DGAT2, DIO2, DIRAS2, DKK1, DLD, DLG2, DLK1, DMRT1, DOCK2, DPP10, DPP4, DPYSL2, DRD2, DSC3, DSP, DUSP1, DUSP19, DUT, DYSF, E2F1, ECH1, EDA, EDIL3, EDN1, EFEMP1, EFS, EGF, EGFR, EHMT2, ELF3, ENG, ENHO, ENO1, ENPP1, ENPP2, EPAS1, EPC2, EPO, EPS8, ERBB2, ERG, ESR1, ESR2, ESRRA, ESRRB, EYA4, F11, F2, F2RL1, F3, FAAH, FABP2, FABP3, FABP4, FABP5, FAM13A, FAS, FASN, FBLN1, FBLN2, FBN1, FETUB, FFAR4, FGB, FGF14, FGF19, FGF2, FGF21, FGF3, FGF9, FGFR1, FHL1, FKBP5, FLT1, FN1, FNDC4, FNDC5, FOXO1, FOXP3, FST, FSTL1, FTH1, FTL, FTO, GABPB1, GADD45G, GAPDH, GAS6, GATA2, GC, GCG, GCH1, GCK, GDAP1, GDF15, GDF5, GFAP, GGT1, GH1, GH2, GHRL, GHSR, GIP, GIPR, GJA1, GLP1R, GM2A, GOT2, GP6, GPC3, GPC4, GPD1, GPNMB, GPR84, GPT, GPX3, GREM1, GRM8, GRN, GSK3B, GSTK1, GSTM1, H6PD, HAMP, HBEGF, HCRT, HDAC1, HDAC2, HDAC5, HDAC6, HGF, HHIP, HIF1A, HLA-C, HLA-DMA, HLA-G, HMGA2, HMGB1, HMOX1, HNF1A, HNF4A, HNRNPA2B1, HP, HPGD, HS3ST3B1, HSD11B1, HSD11B2, HSP90AA1, HSPA1L, HSPA5, HSPD1, HTR2C, HTT, IAPP, ICAM1, IDH1, IFNG, IFT81, IGF1, IGF1R, IGFBP1, IGFBP2, IGFBP3, IKBKB, IL10, IL12B, IL13, IL15, IL17A, IL18, IL1A, IL1B, IL1R1, IL1RAP, IL1RAPL2, IL1RN, IL22, IL23A, IL2RA, IL32, IL38, IL4, IL5, IL6, IL6R, IL7, INHBA, INHBB, INS, INSR, IRAK1, IRS1, IRS2, IRS4, ITGAD, ITGAM, ITGAV, ITGB5, ITIH5, ITLN1, JAK2, JAK3, JUN, KCNQ1, KHDRBS2, KIRREL3, KISS1, KITLG, KLF2, KLF3, KLF6, KLF7, KLK3, KLK7, KLRB1, KNG1, KRT1, KRT18, LAMC1, LBP, LCN2, LDHA, LDHB, LDHC, LDLR, LEP, LEPR, LGALS1, LGALS3, LGALS4, LIPC, LIPE, LIPG, LMF1, LMNA, LOXL3, LPA, LPAR3, LPIN1, LPL, LRG1, LRP6, LTBR, MAGEC1, MAP3K5, MAPK1, MAPK10, MAPK14, MAPK3, MAPK7, MAPK8, MAPT, MCAM, MDH1, MDM2, MERTK, MET, METRNL, MGMT, MGP, MIA, MIF, MIP, MMP1, MMP13, MMP2, MMP3, MMP7, MMP8, MMP9, MNDA, MSLN, MSTN, MTNR1B, MTOR, MTTP, MUC16, MUC5AC, MUC5B, MYD88, MZB1, NAMPT, NCAPD3, NES, NFIX, NFKB1, NFYA, NFYC, NGF, NGFR, NID1, NID2, NKX2-2, NLRP3, NME1, NOG, NOS2, NOS3, NOTCH1, NOX5, NPC1L1, NPPA, NPPB, NPR3, NPY, NR1H2, NR1H3, NR1H4, NR3C1, NR3C2, NR4A2, NRG4, NRGN, NTF3, NTS, NUCB1, NUCB2, NUDT5, NXPH1, OGN, OLIG2, OLR1, OR10J1, ORM1, OSBPL1A, OSBPL8, OSM, OXT, P2RY2, PAFAH1B2, PAPPA, PCBD1, PCOLCE, PCSK9, PDCD4, PDGFRA, PDGFRB, PDIA3, PDK4, PDPN, PDZRN4, PEBP1, PFN1, PGF, PI15, PI16, PI3, PIK3CA, PIK3CG, PIK3R1, PIP, PKM, PLA2G2A, PLA2G7, PLAG1, PLAT, PLCG1, PLEK, PLIN1, PLIN2, PLOD2, PLTP, PLXNB2, PNPLA2, PNPLA3, POLR2A, POLR2D, POMC, PON1, POSTN, PPARA, PPARD, PPARG, PPARGC1A, PPBP, PRDX1, PRDX2, PRDX6, PRKAA1, PRKAA2, PRKAB1, PRKAB2, PRKACA, PRKAG1, PRKAG2, PRKAG3, PRKCD, PRL, PRNP, PTCH1, PTEN, PTGDS, PTGS1, PTGS2, PTPN1, PTPRE, PTX3, PYY, PZP, QRFPR, QSOX1, RAB11A, RAB11FIP1, RAB11FIP3, RAB11FIP5, RAC1, RAMP2, RARRES2, RBP1, RBP4, RELA, RELB, REST, RETN, RGS4, RGS5, RHOA, RHOC, ROBO1, ROBO2, RPS6, RPS6KB1, RTN4, RTN4R, S100A1, S100A4, S100A7, S100A8, S100A9, S100B, S1PR2, SACS, SASH1, SC5D, SCARB1, SCD, SCGB1A1, SELE, SELP, SEMA3C, SERPINA12, SERPINC1, SERPINE1, SERPINF1, SERPINH1, SFRP4, SFRP5, SHBG, SIRT1, SLC17A5, SLC25A20, SLC2A1, SLC2A4, SMAD3, SMAD4, SNAI1, SOCS2, SOCS3, SOCS7, SOD1, SOX10, SP1, SP3, SPARC, SPATA4, SPHK1, SPI1, SPP1, SPX, SRC, SREBF1, SRGN, SSTR2, STAR, STARD9, STAT1, STAT3, STEAP4, STK11, STRADA, STRADB, TAC1, TACR1, TAGLN, TBCA, TBXAS1, TCF7L2, TET1, TF, TFAP2A, TFAP2B, TGFB1, TGFBR1, TH, THBD, THBS1, THPO, THRAP3, TIMP1, TIMP2, TIMP3, TLR10, TLR2, TLR3, TLR4, TM6SF2, TMEM38B, TNF, TNFAIP3, TNFRSF11A, TNFRSF11B, TNFRSF12A, TNFRSF13C, TNFRSF1A, TNFRSF1B, TNFSF10, TNFSF11, TNFSF13, TNFSF13B, TNFSF15, TNMD, TP53, TPI1, TPM1, TPM4, TRAF3, TRHDE, TRPC1, TRPC5, TRPV4, TSC22D3, TSPAN8, TSPO, TTR, TWIST1, UBE2C, UCN2, UCP1, UCP2, UCP3, UHRF1, USF1, USP2, USP7, VCAM1, VDR, VEGFA, VIM, VWF, WDPCP, WFDC2, WIF1, WNT5A, XCL1, XDH, YY1AP1, ZFP36

Column: Table_8.xlsx-GSE43264-adipokine-Unnamed_0
Caption: 0.005 and RAB7A (P = 0.001) were differently expressed in insulin signaling pathway ( **Supplemental Table 8**)  Click here for additional data file
Genes (718): ABCA1, ABCG1, ABO, ACACA, ACACB, ACAN, ACE, ACE2, ACP1, ACP5, ACSL1, ACVR1C, ACVRL1, ADIPOQ, ADIPOR1, ADIPOR2, ADM, ADM2, ADORA2A, ADRB1, ADRB2, ADRB3, AFP, AGER, AGPAT2, AGRP, AGTR1, AHSG, AK1, AKT1, AKT2, ALB, ALDOA, ANGPT1, ANGPTL2, ANGPTL4, ANGPTL6, ANKRD30A, ANPEP, ANXA2, ANXA6, AOC3, APLN, APLNR, APOA1, APOA5, APOB, APOC3, APOE, APOM, APPL1, APPL2, AQP4, AQP9, AR, ARF6, ARG1, ARSA, ATF3, ATM, ATP2A2, AVP, AVPR1B, AXL, AZGP1, BAG1, BAMBI, BCO2, BDNF, BIRC5, BLVRA, BLVRB, BMP2, BMP6, BMP7, BMPR2, BNIP3L, BRCA1, C1QL2, C1QL3, C1QL4, C1QTNF1, C1QTNF2, C1QTNF3, C1QTNF4, C1QTNF6, C1QTNF9, C3, C3AR1, CAB39, CAB39L, CACNB2, CALCRL, CALR, CAMKK2, CAMP, CAP1, CAT, CAV1, CCDC80, CCK, CCL11, CCL13, CCL18, CCL2, CCL25, CCL26, CCL4, CCL5, CCL7, CCL8, CCND1, CCR1, CCR2, CCR4, CCR5, CD14, CD163, CD274, CD36, CD40, CD40LG, CD44, CD59, CD68, CDAN1, CDH1, CDH13, CDH5, CDK5, CDKL5, CDKN2A, CDKN3, CETP, CFB, CFD, CHD1L, CHI3L1, CHI3L2, CHIA, CHID1, CHIT1, CILP, CISH, CKB, CLEC3B, CLOCK, CLTA, CLU, CMA1, CMKLR1, CNOT6, CNOT6L, CNR1, CNR2, COL11A1, COL1A1, COL1A2, COL3A1, COL5A1, COL6A1, COL6A2, COL6A3, COMP, COPA, CP, CPT1A, CPT2, CREB1, CRH, CRISP3, CRP, CRTC2, CSF3, CSNK2B, CST3, CTNNA2, CTNNB1, CTSS, CX3CL1, CXCL1, CXCL10, CXCL11, CXCL14, CXCL16, CXCL5, CXCR1, CXCR5, CXCR6, CYP11B2, CYP19A1, DCN, DCTN2, DDT, DGAT1, DGAT2, DIO2, DIRAS2, DKK1, DLD, DLG2, DLK1, DMRT1, DOCK2, DPP10, DPP4, DPYSL2, DRD2, DSC3, DSP, DUSP1, DUSP19, DUT, DYSF, E2F1, ECH1, EDA, EDN1, EFEMP1, EFS, EGF, EGFR, EHMT2, ELF3, ENG, ENHO, ENO1, ENPP1, ENPP2, EPAS1, EPC2, EPO, EPS8, ERBB2, ERG, ESR1, ESR2, ESRRA, ESRRB, EYA4, F11, F2, F2RL1, F3, FAAH, FABP12, FABP2, FABP3, FABP4, FAM13A, FAS, FBLN1, FBLN2, FBN1, FETUB, FFAR3, FGB, FGF14, FGF19, FGF2, FGF21, FGF3, FGF9, FGFR1, FHL1, FKBP5, FLT1, FN1, FNDC4, FNDC5, FOXO1, FOXP3, FSTL1, FTH1, FTL, FTO, FZD8, GABPB1, GADD45G, GAPDH, GAS6, GATA2, GC, GCG, GCH1, GCK, GDAP1, GDF15, GDF5, GFAP, GH1, GHRL, GHSR, GIP, GIPR, GJA1, GLP1R, GM2A, GOT2, GP6, GPC3, GPC4, GPD1, GPNMB, GPR119, GPR84, GPT, GPX3, GREM1, GRM8, GRN, GSK3B, GSTK1, H6PD, HAMP, HBEGF, HCRT, HDAC1, HDAC2, HDAC5, HDAC6, HGF, HHIP, HIF1A, HLA-C, HLA-DMA, HLA-G, HMGA2, HMOX1, HNF1A, HNRNPA2B1, HPGD, HSD11B1, HSD11B2, HSP90AA1, HSPA1A, HSPA1B, HSPA5, HTR2C, HTT, IAPP, ICAM1, IDH1, IFNG, IFT81, IGF1, IGF1R, IGFBP1, IGFBP2, IGFBP3, IKBKB, IL10, IL12B, IL13, IL15, IL17A, IL18, IL1A, IL1B, IL1R1, IL1RAP, IL1RAPL2, IL1RN, IL22, IL23A, IL2RA, IL32, IL38, IL4, IL5, IL6, IL6R, IL7, INHBA, INHBB, INS, INSR, IRAK1, IRS1, IRS2, IRS4, ITGAD, ITGAM, ITGAV, ITIH5, ITLN1, JAK2, JAK3, JUN, KCNQ1, KHDRBS2, KIRREL3, KISS1, KITLG, KLF3, KLF6, KLK3, KLK7, KLRB1, KNG1, KRT1, LAMC1, LBP, LCN2, LDHB, LDHC, LDLR, LEP, LEPR, LGALS1, LGALS3, LGALS4, LIPC, LIPE, LIPG, LMF1, LMNA, LOXL3, LPIN1, LPL, LRG1, LRP6, LTBR, MAGEC1, MAP3K5, MAPK1, MAPK10, MAPK14, MAPK3, MAPK7, MAPT, MCAM, MDH1, MDM2, MERTK, MET, METRNL, MGMT, MGP, MIA, MIF, MIP, MMP1, MMP13, MMP2, MMP3, MMP7, MMP8, MMP9, MNDA, MSLN, MSTN, MTNR1B, MTOR, MTTP, MUC16, MUC5B, MYD88, MZB1, NAMPT, NCAPD3, NES, NFIX, NFKB1, NFYA, NFYC, NGF, NGFR, NID1, NID2, NKX2-2, NLRP3, NME1, NOG, NOS2, NOS3, NOTCH1, NOX5, NPC1L1, NPPA, NPPB, NPR3, NPY, NR1H2, NR1H3, NR1H4, NR3C1, NR3C2, NR4A2, NRG4, NRGN, NTF3, NTS, NUCB1, NUCB2, NXPH1, OGN, OLIG2, OLR1, OR10J1, ORM1, OSBPL8, OSM, OXT, P2RY2, PAFAH1B2, PAPPA, PCBD1, PCOLCE, PCSK9, PDCD4, PDGFRA, PDGFRB, PDIA3, PDK4, PDPN, PDZRN4, PEBP1, PFN1, PGF, PI15, PI16, PI3, PIK3CA, PIK3R1, PIP, PLA2G2A, PLA2G7, PLAG1, PLAT, PLCG1, PLEK, PLIN1, PLIN2, PLOD2, PLTP, PLXNB2, PNPLA2, PNPLA3, POLR2A, POLR2D, POMC, POSTN, PPARA, PPARD, PPARG, PPARGC1A, PPBP, PRDX1, PRDX2, PRDX6, PRKAA1, PRKAA2, PRKAB1, PRKAB2, PRKACA, PRKAG1, PRKAG2, PRKAG3, PRKCD, PRL, PRNP, PRR4, PTCH1, PTEN, PTGDS, PTGS1, PTGS2, PTPN1, PTPRE, PTX3, PYY, PZP, QRFP, QRFPR, RAB11A, RAB11FIP1, RAB11FIP3, RAB11FIP5, RAC1, RAMP2, RARRES2, RBP1, RBP4, RELA, RELB, REST, RETN, RGS4, RGS5, RHOA, RHOC, ROBO1, ROBO2, RPS6, RPS6KB1, RTN4, RTN4R, RUNX1, S100A1, S100A4, S100A7, S100A8, S100A9, S100B, S1PR2, SACS, SASH1, SCARB1, SCD, SCGB1A1, SELE, SELP, SEMA3C, SERPINA12, SERPINC1, SERPINE1, SERPINF1, SERPINH1, SFRP4, SFRP5, SH2D6, SHBG, SIRT1, SLC17A5, SLC25A20, SLC2A1, SLC2A4, SMAD3, SMAD4, SNAI1, SOCS2, SOCS3, SOCS7, SOD1, SOX10, SP3, SPARC, SPATA4, SPHK1, SPI1, SPP1, SRC, SREBF1, SRGN, STAR, STARD9, STAT1, STAT3, STEAP4, STK11, STRADA, TAC1, TACR1, TAGLN, TBXAS1, TCF7L2, TET1, TF, TFAP2A, TFAP2B, TGFB1, TGFBR1, TH, THBD, THPO, THRAP3, TIMP1, TIMP2, TIMP3, TLR10, TLR2, TLR4, TM6SF2, TNF, TNFAIP3, TNFRSF11B, TNFRSF12A, TNFRSF13C, TNFRSF1A, TNFRSF1B, TNFSF10, TNFSF11, TNFSF15, TNMD, TP53, TPI1, TPM1, TRAF3, TRHDE, TRPC1, TRPC5, TRPV4, TSC22D3, TSPAN8, TSPO, TTR, TWIST1, UBE2C, UCN2, UCP1, UCP2, UCP3, USP2, USP7, VCAM1, VDR, VEGFA, VWF, WDPCP, WFDC2, WIF1, WNT3A, WNT5A, XDH, YY1AP1, ZEB1, ZFP36

Column: Table_8.xlsx-GSE106724-adipokine-Unnamed_0
Caption: 0.005 and RAB7A (P = 0.001) were differently expressed in insulin signaling pathway ( **Supplemental Table 8**)  Click here for additional data file
Genes (538): ABCA1, ABCG1, ABO, ACACA, ACACB, ACAN, ACE, ACE2, ACP1, ACVRL1, ADAM17, ADGRB3, ADIPOR1, ADIPOR2, ADM2, ADORA2A, AFP, AGER, AGTR1, AK1, AKT1, AKT2, ALB, ANGPT1, ANGPTL2, ANGPTL4, ANGPTL6, ANKRD30A, ANPEP, ANXA2, ANXA6, AOC3, APOB, APOC3, APOE, APOM, APPL1, APPL2, AQP4, AQP7, AQP9, AR, ARF6, ATF2, ATF3, ATM, ATP2A2, AVP, AXL, BAG1, BAMBI, BCO2, BGLAP, BIRC5, BLVRA, BMP7, BMPR2, BNIP3L, BRCA1, BSCL2, C1QTNF1, C1QTNF12, C1QTNF6, C3, C4A, C5AR2, CAB39, CAB39L, CACNB2, CALR, CAPN10, CAT, CAV1, CCDC80, CCL11, CCL2, CCL3, CCL4L2, CCL7, CCN3, CCN4, CCN5, CCND1, CCR5, CD163, CD274, CD36, CD40, CD44, CDH1, CDH13, CDK5, CDKN2A, CDKN3, CEBPA, CFH, CHD1L, CHI3L1, CHI3L2, CHIA, CHID1, CHIT1, CLOCK, CLTA, CLU, CMKLR1, CNOT6, CNR1, CNTN1, COL11A1, COL1A1, COL1A2, COL3A1, COL5A1, COL6A1, COL6A2, COL6A3, COMP, COPA, CP, CPT1A, CPT1B, CREB1, CRIPTO, CRP, CRTC2, CSF3, CSNK2B, CST3, CTNNA2, CTNNB1, CTSL, CXCL1, CXCL5, CXCL8, CXCR5, CYBC1, CYP19A1, DCN, DCTN2, DDT, DGAT1, DGAT2, DIO2, DKK1, DLD, DLG2, DLK1, DOCK2, DPP10, DPP4, DPYSL2, DRD2, DUSP19, DUT, DYSF, E2F1, ECH1, EDA, EDIL3, EDN1, EFEMP1, EGF, EGFR, EHMT2, ELF3, ENG, ENHO, ENO1, ENPP1, ENPP2, EPAS1, EPC2, EPS8, ERBB2, ERFE, ERG, ESR1, ESR2, EYA4, F11, F2, F2RL1, F3, FAAH, FABP4, FABP5, FAM13A, FAS, FBLN1, FBLN2, FBN1, FFAR4, FGB, FGF14, FGF2, FGF9, FGFR1, FHL1, FKBP5, FLT1, FN1, FNDC4, FNDC5, FOXO1, FOXP3, FSTL1, FTO, GABPB1, GAPDH, GC, GCG, GCH1, GCK, GDAP1, GDF15, GFAP, GGT1, GH1, GHRL, GIPR, GPC3, GPC4, GPNMB, GPX3, GRM8, GRN, GSK3B, GSTK1, H6PD, HAMP, HBEGF, HDAC1, HDAC2, HDAC5, HDAC6, HIF1A, HLA-C, HLA-DMA, HLA-G, HMGA2, HMGB1, HNF4A, HNRNPA2B1, HP, HPGD, HS3ST3B1, HSD11B2, HSP90AA1, HTR2C, HTT, ICAM1, IDH1, IFT81, IGF1, IGF1R, IGFBP3, IKBKB, IL10, IL15, IL1B, IL1R1, IL1RAP, IL1RAPL2, IL1RN, IL22, IL23A, IL2RA, IL32, IL4, IL5, IL6R, IL7, INHBA, INHBB, IRAK1, IRS1, IRS2, ITGAM, ITGAV, ITGB5, ITIH5, JAK2, JAK3, KCNQ1, KIRREL3, KLF2, KLF3, KLF6, KLF7, KLK3, KLK7, KNG1, KRT18, LAMC1, LCN2, LDHA, LDHB, LDLR, LEPR, LGALS3, LGALS4, LIPE, LIPG, LMF1, LMNA, LPA, LPIN1, LPL, LTBR, MAP3K5, MAPK1, MAPK10, MAPK14, MAPK3, MAPK7, MAPT, MCAM, MCRIP2, MDH1, MDM2, MERTK, MET, MGMT, MGP, MIA, MIP, MMP1, MMP2, MMP3, MSLN, MTNR1B, MTOR, MTTP, MUC16, MUC5AC, MUC5B, MYD88, MYDGF, MZB1, NAMPT, NCAPD3, NFIX, NFKB1, NFYC, NGF, NGFR, NKX2-2, NME1, NME1-NME2, NOS2, NOS3, NOTCH1, NOX5, NR1H2, NR1H3, NR1H4, NR3C1, NR3C2, NR4A2, NRG4, NRGN, NTF3, NTS, NUCB1, NUCB2, NUDT5, NXPH1, OGN, OLR1, OSBPL1A, OSBPL8, PAFAH1B2, PAPPA, PCBD1, PCOLCE, PDGFRA, PDGFRB, PDIA3, PDK4, PDZRN4, PEBP1, PGF, PI16, PIK3CG, PIK3R1, PKM, PLA2G2A, PLAG1, PLAT, PLCG1, PLIN1, PLIN2, PNPLA2, PNPLA3, POLR2A, POLR2D, POMC, PON1, POSTN, PPARA, PPARD, PPARG, PPARGC1A, PRDX2, PRKAA1, PRKAA2, PRKAB2, PRKACA, PRKAG2, PRKCD, PRL, PRR4, PRXL2A, PTCH1, PTEN, PTGDS, PTGS2, PTPN1, PTPRE, QSOX1, RAB11A, RAB11FIP3, RAB11FIP5, RAC1, RELA, RELB, REST, RGS5, RHOA, RHOC, ROBO1, ROBO2, RPS6KB1, RTN4, RTN4R, RUNX1, S100A8, SACS, SASH1, SC5D, SCARB1, SCD, SCGB1A1, SELP, SEMA3C, SERPINE1, SFRP4, SH2D6, SHBG, SIRT1, SLC17A5, SLC25A20, SLC2A4, SMAD3, SMAD4, SOCS2, SOD1, SOX10, SP1, SP3, SPARC, SPHK1, SPI1, SPX, SRC, SREBF1, SRGN, STARD9, STAT3, STK11, STRADA, STRADB, TAC1, TACR1, TAFA1, TAFA4, TAFA5, TAGLN, TBC1D3G, TBCA, TBXAS1, TCF7L2, TET1, TF, TFAP2A, TFAP2B, TH, THBD, THBS1, THPO, THRAP3, TIMP2, TIMP3, TLR10, TLR2, TLR3, TLR4, TMEM38B, TNFRSF11A, TNFRSF12A, TNFRSF13C, TNFRSF1A, TNFRSF1B, TNFSF10, TNFSF12, TNFSF13, TNFSF13B, TP53, TPI1, TPM1, TPM4, TRHDE, TRPC1, TRPC5, TRPV4, TSC22D3, TSPAN8, TSPO, TTR, TWIST1, TXNDC5, UCP2, UCP3, USF1, USP2, USP7, VCAM1, VDR, VEGFA, VWF, WDPCP, WFDC2, WNT3A, WNT5A, XCL1, XDH, ZEB1

Column: Table_4.xlsx-GSE8157-brown-gene_name
Caption: 4D , and the most connected co-expressed genes networks were visualized using Cytoscape. See **Supplemental Table 4**  Click here for additional data file
Genes (209): ABCE1, ACTR2, ACTR3, ANK3, ANKRD28, ANXA1, ANXA7, AP1G1, AP3D1, APP, ARF6, ARFGEF2, ARHGAP24, ASF1A, ATF2, ATG3, ATG4C, ATP6AP2, ATP6V0E1, ATP6V1C1, ATP6V1D, ATR, BANF1, BRD4, CAMK2D, CAMK2G, CARM1, CCDC88A, CCPG1, CD46, CDKN1B, CDKN1C, CELF1, CELF2, CFL1, CLCN3, CLTC, CREBBP, CREG1, CSNK1A1, CSNK1G2, CTNNB1, CTSB, CUL4A, CUL4B, DICER1, DNAJA3, DNAJB9, DRAM1, DVL1, DYNLL1, DYNLT1, EEF1A1, EIF4E, EIF4G2, ELAVL1, EMC6, EP300, EPM2A, EPS8, ETS1, EXOC1, EXOC5, FNBP1L, FUNDC1, GABARAPL2, GRB2, HERC1, HIPK3, HLTF, HMGB1, HMGN2, HNRNPK, HOXA10, HOXC6, HSP90AA1, IARS1, IL17A, ITGB1, KAT2B, KLHL24, KPNA2, LAMP1, LAMTOR5, LARP1, LATS1, LATS2, LZTS1, MAGT1, MAN2C1, MAP1LC3A, MAP2K1, MAP3K7, MAPK9, MAPRE1, MAVS, MCL1, MFSD8, MITF, MTCL2, MTERF3, MTPAP, MYCBP2, NEDD4, NFE2L2, NKAP, NMT1, NPM1, NR2C2, NR3C1, OGT, PAK1, PAK2, PARP1, PDE4A, PDIA6, PEBP1, PEX13, PICALM, PIK3CA, PIP4K2B, PKD2, PLD2, PLEKHF2, PPP1CC, PPP2R3A, PPP2R3C, PPP2R5C, PPP2R5E, PPP3CA, PRDX2, PRKAA2, PRKACB, PTEN, RAB11A, RAB12, RAB13, RAB1A, RAB5B, RAC1, RAD23A, RALA, RB1, RB1CC1, RBX1, ROCK2, RPIA, RPS6KB1, RPTOR, SAR1A, SDCBP, SDHD, SEC24B, SH3GLB1, SIRT1, SIX1, SLC3A2, SMAD1, SMAD2, SNRNP70, SPG11, SSB, STAT1, STK4, STMN1, STUB1, STX8, SUB1, SYNPO2, TARDBP, TEX264, TM9SF3, TMED10, TMEM230, TMEM59, TNS3, TPCN1, TPR, TRIM8, TRRAP, TXN, UBE2H, UBE2N, UBQLN2, UFL1, USP10, USP13, USP14, USP33, USP8, VAMP3, VDAC3, VPS13C, VPS26A, VPS35, VPS45, VRK2, VTA1, WAC, WDFY3, WIPI1, XRN1, YAP1, YME1L1, YOD1, YWHAQ, YWHAZ, YY1, ZMPSTE24

Column: Table_4.xlsx-GSE8157-green-gene_name
Caption: 4D , and the most connected co-expressed genes networks were visualized using Cytoscape. See **Supplemental Table 4**  Click here for additional data file
Genes (82): AFG2A, AGER, ALPL, AMBRA1, ANGPT2, ANXA2R, AP1G2, ARNT, ARRB1, ATP6V1B1, BCL2L10, BIRC7, CA9, CAMK1, CCND1, CDK18, CHKA, CLU, COL18A1, CPT1C, CRHR1, CTSE, ESR1, GAST, GFER, GGT1, IL10RA, IL13, IRF8, IRGM, IRS4, ISG15, KRT8, LAMTOR4, LGALS9, LRP1, MAP1S, MARK1, MCOLN1, MYC, NACC1, NFE2, NFKB2, NFKBIE, NHERF1, NMI, NOS3, NRG1, NRG3, PHLDA2, PIAS4, PKN1, PLCH2, PLK3, PRKCZ, PRMT8, RAB3GAP2, RARA, RNF5, RYR2, SERPINA4, SIRT6, SLC27A4, SMAD5, SPG7, SPHK2, SPI1, STXBP2, SUPT20H, TBKBP1, TELO2, TET2, TICAM1, TRAPPC2, TRAPPC6A, TREH, TRIML2, TRPC6, UNC5A, USP20, WDR6, WWOX

Column: Table_4.xlsx-GSE8157-turquoise-gene_name
Caption: 4D , and the most connected co-expressed genes networks were visualized using Cytoscape. See **Supplemental Table 4**  Click here for additional data file
Genes (164): ABL2, ALPI, ANKRD44, AP2A2, AP2M1, AP3B2, AP3M2, APAF1, AQP5, ARHGAP10, ATG101, ATP6V0A1, ATP6V0D1, ATP6V1C2, BAD, BSG, CAMK1G, CAMSAP2, CAPN13, CAPN8, CASP1, CD44, CDC37, CDKL5, CHMP4C, CLDN2, CLN3, COL1A1, CX3CL1, DAOA, DAXX, DEPDC5, DLC1, EIF4G1, EPAS1, EPHA1, EPHA3, ERBB3, ERN1, EXOC3L1, FGF21, FGFR2, FGFR3, FIS1, FKBP8, FOXM1, GAPDHS, GFAP, HCRT, HDAC8, HIF1AN, HRAS, HTRA2, IFNA14, IFNA2, IFT88, IGF1R, IL36G, IL6, INSRR, IRF3, ITPR3, KAT5, KCNIP1, KDELR2, KEAP1, KISS1, KLHL18, KLHL4, KRT18, KRT84, LAMTOR2, LDLR, MAD1L1, MAP1LC3C, MAPK7, MARK4, MLST8, MST1, MVB12A, MYO6, NCAPD3, NDRG2, NFKBIB, NKX2-3, NLRP13, NLRP14, NPAS2, P4HB, PARD3, PARL, PDE10A, PEX14, PEX3, PHF23, PIK3R2, PIK3R4, PKLR, PKN3, PLCG1, PLK1, PMAIP1, PNPLA5, POC1A, PPP1CA, PPP1R15A, PPP2R1A, PPP2R2B, PPP2R2C, PPP2R2D, PPP4C, PRKCD, PRKCE, PRKN, PRMT1, PTPA, QSOX1, RAB24, RAB5C, RAD51, RIPK2, RIPK3, RNASEL, RNF166, RPL15, RRAGC, SEC24C, SESN2, SH3GLB2, SHC4, SIDT2, SIRT4, SLC1A1, SLC1A5, SLC1A7, SLC29A1, SLC5A5, SLC7A11, SLC7A8, SLC7A9, SNF8, SNX1, SPATA31E1, SPINK1, STAT3, STBD1, STING1, TBC1D5, TECPR1, TLR2, TLR4, TLR7, TMEM208, TOLLIP, TP73, TRAPPC8, TRPA1, TSPO, USP36, VPS18, WDR24, WRN, YES1, ZBTB38

Column: Table_4.xlsx-GSE43264-blue-gene_name
Caption: 4D , and the most connected co-expressed genes networks were visualized using Cytoscape. See **Supplemental Table 4**  Click here for additional data file
Genes (111): ACAP2, ADRM1, ANGPT2, AP1S1, ARFGEF2, ARL3, ATR, ATXN7, BAD, BAG3, BCLAF1, CANX, CAPN2, CASP10, CD46, CDK13, CDK17, CELF2, CLPP, CLTA, CLTB, CLTC, CLU, COL6A1, CYB5A, DDIT3, DICER1, DNMT1, EPHA4, EXOC1, EXOC2, EXOC5, FIS1, GFER, GOPC, HERC1, HIPK3, HLTF, HSD17B4, HSP90AA1, HTRA2, IARS1, IGF1R, IKBKB, IL33, ITGA6, ITPR1, ITPR3, JAK2, KIF5B, LAMP1, LAMTOR1, LAMTOR2, MAP2K1, MAP4K5, MAPK3, MED19, MEF2A, MFSD8, MLST8, MTDH, NEDD4, NPC1, NUPR1, OGT, PHB2, PICALM, PIK3C2A, PIKFYVE, PKN2, PPP2R5C, PPP3CA, PRMT3, RAB5A, RAB5C, RASD2, RIGI, SEC23A, SLC7A6, SNAPIN, SNRK, SPARC, SRP54, SSNA1, STAM, STAT1, STAT3, SYNJ1, TARDBP, TEP1, TEX264, TMEM41B, TRADD, TRAPPC10, TRAPPC6B, TRAPPC8, TRIM17, TRIM22, TUBGCP4, UBQLN1, USP33, USP8, VPS13A, VPS13C, VPS36, VPS4B, WDFY3, XPO1, YAP1, YME1L1, YWHAZ

Column: Table_4.xlsx-GSE43264-green-gene_name
Caption: 4D , and the most connected co-expressed genes networks were visualized using Cytoscape. See **Supplemental Table 4**  Click here for additional data file
Genes (72): ACTA2, AEN, AGFG1, ALPG, AMBRA1, ARF6, ATF6, ATM, BDNF, CAB39, CDK16, CDK5RAP3, CLDN2, COPZ2, CSNK2A2, CTSE, DCN, EI24, ERBB3, EXOC8, FAS, HIF1A, IFI16, IFI27, ITGB3, ITGB4, KDM4A, KIF25, KRT71, LYST, MAP2K5, MCOLN1, MTMR6, NFE2L2, NFKB1, NLRP2, NOD1, NRG2, NTRK2, OFD1, PCK2, PHB1, PLEKHF2, POLDIP2, PPP2R5D, PRMT1, PRR5, PTGER4, RAB1B, RAC3, RARRES2, REL, RICTOR, SEC24D, SH3GL3, SIRT4, SIRT6, SLC29A1, SLC7A10, SLC7A8, SMCR8, SMG1, STUB1, TAB2, TLE5, TNFAIP3, TNFRSF10B, TOM1, TRIM38, TUFM, VPS37D, YOD1

Column: Table_4.xlsx-GSE43264-red-gene_name
Caption: 4D , and the most connected co-expressed genes networks were visualized using Cytoscape. See **Supplemental Table 4**  Click here for additional data file
Genes (53): APAF1, APOA1, ARFGEF1, ARHGEF9, C1QBP, CAPN13, CCNE1, CCNG1, CPT1C, CTSD, EP300, ETS1, GATAD2A, HTR2B, IL23A, JAK1, JMJD6, KLHL18, KRT6C, KRT84, LDLR, MAP1LC3A, MTMR1, MTMR3, MX2, NCOA3, NLRP5, NOTCH3, PAK2, PAK6, PAN3, PDCD4, PLSCR1, PML, PRKDC, PTPA, ROS1, SIK1, SLC27A4, SMPDL3B, SNAP29, STK38, TBC1D7, TCF20, TCHP, TMED10, TNFRSF1A, TP53INP1, TRAPPC3, TSG101, VPS37B, VRK2, WNK1

Column: Table_4.xlsx-GSE106724-black-gene_name
Caption: 4D , and the most connected co-expressed genes networks were visualized using Cytoscape. See **Supplemental Table 4**  Click here for additional data file
Genes (53): ACSS2, AIM2, ALDH2, ALPI, ANK1, AP1G1, ASIC1, ATG2B, BAK1, BBC3, CAMK2A, CAV1, CCL2, CDH1, CDK1, CDK16, CHMP2B, DEPTOR, EPHA4, EXOC6B, FNBP1L, GCA, GPR137B, HERC1, HMGB4, JAK2, KRT8, MAP3K14, MAP4K3, MLXIPL, NGF, NR2C2, PDCD6IP, PINK1, PPP2R5E, PRKAA1, PYCARD, RAB3GAP1, RB1CC1, RGL1, SBF2, SGK1, SIRT5, SMAD2, STK38, TBKBP1, TP53BP2, TRIM22, TRIML2, UGT2B4, VPS28, VTI1B, WNT3A

Column: Table_4.xlsx-GSE106724-blue-gene_name
Caption: 4D , and the most connected co-expressed genes networks were visualized using Cytoscape. See **Supplemental Table 4**  Click here for additional data file
Genes (113): ACACB, ACTG1, ADH5, AGO2, AKT2, AP2M1, ARHGEF17, ARNT, ATG13, ATP6V1D, ATP6V1E1, ATP6V1G1, BAMBI, BCR, BRD4, CAMK2G, CAPN1, CCDC92, CDK11B, CDKN1B, CELF1, CSNK1D, CSNK1G2, CTSA, CTTN, DMPK, DVL2, DVL3, EEF2, EGFR, EIF4G1, EMD, EPN2, FLII, FUS, GAK, GBF1, GOLGA2, GPR137, GRAMD1B, GSK3A, HGS, HSF1, HSPG2, HUWE1, ITGA3, ITGA5, KDELR1, LAMP1, LARP1, LGALS3, LPIN2, MAPK7, MTA1, MYO1C, NEDD4, NFE2L1, NPM1, NR4A1, NSFL1C, PABPN1, PDCD10, PIK3C3, PLCG1, PPP2R1A, PRKCSH, PRKCZ, PRPF8, PSAP, RAC1, RAF1, RELA, RPTOR, RUBCN, RUSC1, SAR1A, SCFD1, SH3BP4, SLC38A9, SMAD4, SMAD7, SMARCA4, SOS1, SPARC, SREBF1, SRP54, TAB3, TBC1D17, TBK1, TCF3, TEP1, TGFBRAP1, TM9SF4, TNFRSF1A, TRIM8, TSC2, UBE2H, UBE2I, UBE2J2, ULK1, USP10, USP22, VCP, VHL, VPS13D, VPS26A, VPS26B, VPS29, VPS37A, VPS45, WDR41, YAP1, ZFYVE1

Column: Table_4.xlsx-GSE106724-turquoise-gene_name
Caption: 4D , and the most connected co-expressed genes networks were visualized using Cytoscape. See **Supplemental Table 4**  Click here for additional data file
Genes (110): ABCA1, ABCG1, AP2A1, AP3D1, ARHGAP10, ARHGAP26, ATG12, ATG16L1, ATP6V1B2, ATXN2, BAX, BIRC2, BIRC6, BSCL2, CANX, CDK13, CDKN2A, CELF2, CHMP4A, CLN3, COL1A1, CSNK2A2, DAB2IP, DDIT4, DNAJA3, DNAJB9, DNAJC12, DRC9, DRD2, EIF4G2, EPHA5, ERBB3, EXOC2, EXOC4, FBP1, FBXO2, FLT1, GAA, GATAD2A, GRIN2B, HDAC4, HSPA6, JAK1, KCNB1, KDM4B, KIF25, KRT18, KSR1, LMNA, LRSAM1, MAN2A2, MAP3K11, MCOLN1, MFF, MINK1, MTM1, MUC5AC, MYLK, NACC1, NOTCH1, NR3C1, PEBP1, PELP1, PER1, PKN2, PLA2G5, POC1B, PRKACA, PRKDC, PRR5L, PTK6, PTPRS, RAB11A, RAB3GAP2, RACK1, RIGI, RNF216, RNF41, RUNX2, RUNX3, SEC16B, SEC22B, SHC1, SHC4, SIX1, SLC7A11, SLC7A8, SNAPIN, SNRNP70, SNX14, SPTLC1, STK38L, STXBP2, TARDBP, TET2, TFEB, TGFB2, TMEM150A, TNRC6C, TNS2, TOMM7, TRAF4, TRIM11, TRIM38, TSG101, UBASH3B, UBB, VMP1, WAC, ZNF766

Column: Table_4.xlsx-GSE106724-yellow-gene_name
Caption: 4D , and the most connected co-expressed genes networks were visualized using Cytoscape. See **Supplemental Table 4**  Click here for additional data file
Genes (66): ABHD5, ALDH1A3, AP2S1, APP, AR, ARF6, ATP6V0E1, ATP6V1A, BOK, BRCA1, CA9, CAPN2, CHKA, CRHR1, DAXX, DMXL2, ESR1, FBXO7, FBXW7, FEZ1, FKBP8, FOXO3, GABARAPL2, GOLGA4, HDAC5, HSPB7, HTR2B, ID3, IL23A, KLHL22, KLHL8, LPIN3, MAP1B, MARK2, MTDH, MX1, NAF1, NFE2L3, NHERF1, NPAS2, PDE10A, PEX5L, PHF23, PPP2R1B, PRKN, PSEN1, PTP4A3, RAB7A, RALGAPA2, RASSF1, RICTOR, RPS19, RPS27L, SH3GL3, SIDT1, SIK3, SIPA1L3, TAGLN, TPR, TRIM27, TXN, UBE2D3, UBQLN4, VPS13B, VPS37B, WRN

Column: Table_3.xlsx-GSE8157-brown-ZMPSTE24
Caption: Yellow, Blue, Brown, Red, Green, Turquoise, and Grey ( Figures 1E, F , see **Supplemental Table 3**)  Click here for additional data file
Genes (208): ABCE1, ACTR2, ACTR3, ANK3, ANKRD28, ANXA1, ANXA7, AP1G1, AP3D1, APP, ARF6, ARFGEF2, ARHGAP24, ASF1A, ATF2, ATG3, ATG4C, ATP6AP2, ATP6V0E1, ATP6V1C1, ATP6V1D, ATR, BANF1, BRD4, CAMK2D, CAMK2G, CARM1, CCDC88A, CCPG1, CD46, CDKN1B, CDKN1C, CELF1, CELF2, CFL1, CLCN3, CLTC, CREBBP, CREG1, CSNK1A1, CSNK1G2, CTNNB1, CTSB, CUL4A, CUL4B, DICER1, DNAJA3, DNAJB9, DRAM1, DVL1, DYNLL1, DYNLT1, EEF1A1, EIF4E, EIF4G2, ELAVL1, EMC6, EP300, EPM2A, EPS8, ETS1, EXOC1, EXOC5, FNBP1L, FUNDC1, GABARAPL2, GRB2, HERC1, HIPK3, HLTF, HMGB1, HMGN2, HNRNPK, HOXA10, HOXC6, HSP90AA1, IARS1, IL17A, ITGB1, KAT2B, KLHL24, KPNA2, LAMP1, LAMTOR5, LARP1, LATS1, LATS2, LZTS1, MAGT1, MAN2C1, MAP1LC3A, MAP2K1, MAP3K7, MAPK9, MAPRE1, MAVS, MCL1, MFSD8, MITF, MTCL2, MTERF3, MTPAP, MYCBP2, NEDD4, NFE2L2, NKAP, NMT1, NPM1, NR2C2, NR3C1, OGT, PAK1, PAK2, PARP1, PDE4A, PDIA6, PEBP1, PEX13, PICALM, PIK3CA, PIP4K2B, PKD2, PLD2, PLEKHF2, PPP1CC, PPP2R3A, PPP2R3C, PPP2R5C, PPP2R5E, PPP3CA, PRDX2, PRKAA2, PRKACB, PTEN, RAB11A, RAB12, RAB13, RAB1A, RAB5B, RAC1, RAD23A, RALA, RB1, RB1CC1, RBX1, ROCK2, RPIA, RPS6KB1, RPTOR, SAR1A, SDCBP, SDHD, SEC24B, SH3GLB1, SIRT1, SIX1, SLC3A2, SMAD1, SMAD2, SNRNP70, SPG11, SSB, STAT1, STK4, STMN1, STUB1, STX8, SUB1, SYNPO2, TARDBP, TEX264, TM9SF3, TMED10, TMEM230, TMEM59, TNS3, TPCN1, TPR, TRIM8, TRRAP, TXN, UBE2H, UBE2N, UBQLN2, UFL1, USP10, USP13, USP14, USP33, USP8, VAMP3, VDAC3, VPS13C, VPS26A, VPS35, VPS45, VRK2, VTA1, WAC, WDFY3, WIPI1, XRN1, YAP1, YME1L1, YOD1, YWHAQ, YWHAZ, YY1

Column: Table_3.xlsx-GSE8157-green-WWOX
Caption: Yellow, Blue, Brown, Red, Green, Turquoise, and Grey ( Figures 1E, F , see **Supplemental Table 3**)  Click here for additional data file
Genes (81): AFG2A, AGER, ALPL, AMBRA1, ANGPT2, ANXA2R, AP1G2, ARNT, ARRB1, ATP6V1B1, BCL2L10, BIRC7, CA9, CAMK1, CCND1, CDK18, CHKA, CLU, COL18A1, CPT1C, CRHR1, CTSE, ESR1, GAST, GFER, GGT1, IL10RA, IL13, IRF8, IRGM, IRS4, ISG15, KRT8, LAMTOR4, LGALS9, LRP1, MAP1S, MARK1, MCOLN1, MYC, NACC1, NFE2, NFKB2, NFKBIE, NHERF1, NMI, NOS3, NRG1, NRG3, PHLDA2, PIAS4, PKN1, PLCH2, PLK3, PRKCZ, PRMT8, RAB3GAP2, RARA, RNF5, RYR2, SERPINA4, SIRT6, SLC27A4, SMAD5, SPG7, SPHK2, SPI1, STXBP2, SUPT20H, TBKBP1, TELO2, TET2, TICAM1, TRAPPC2, TRAPPC6A, TREH, TRIML2, TRPC6, UNC5A, USP20, WDR6
